Paper: PMC10242006
Gene lists read by software from the paper's tables and supplementary files (Rummagene). Names were converted to human gene symbols, whatever the organism studied; row order is not kept.

Column: fimmu-14-1174762.pdf-2-Gene
Genes (13): KLF4, C4BPA, PDHB, DLD, CAV2, GLS, SPP1, SCGB3A1, CDKN2A, FDX1, PDHA1, COL1A1, TSPAN7

Column: fimmu-14-1174762.nxml--Gene
Caption: and 2−ΔΔCt was used to determine the relative mRNA expression. β-actin provided internal control. **Table 1**  Primer sequences used for qRT-PCRCDKN2AReverseGLSFDX1PDHA1PDHBDLDKLF4SCGB3A1COL1A1SPP1C4BPATSPAN7CAV2CTHRC1β-actin
Genes (14): DLD, GLS, SCGB3A1, KLF4, COL1A1, SPP1, TSPAN7, C4BPA, PDHA1, CTHRC1, CDKN2A, PDHB, CAV2, FDX1

Column: DataSheet_1.docx-1-Gene
Caption: Cancer Genome Atlas (TCGA) database, including 491 patients with clinicopathologic and survival information ( **Table S1**)  Click here for additional data file
Genes (16): NCOR2, COL1A2, DCN, RAMP2, CLDN5, PECAM1, THY1, CD3E, KRT19, CDH1, CD3D, EPCAM, CD3G, FLT1, COL1A1, KRT18

Column: DataSheet_1.docx-1-Gene_1
Caption: Cancer Genome Atlas (TCGA) database, including 491 patients with clinicopathologic and survival information ( **Table S1**)  Click here for additional data file
Genes (12): FCGR3A, CD68, NKG7, MS4A2, GATA2, NCAM1, LYZ, KLRD1, KIT, CD79A, MARCO, GNLY

Column: DataSheet_1.docx-4-Gene
Caption: Cancer Genome Atlas (TCGA) database, including 491 patients with clinicopathologic and survival information ( **Table S1**)  Click here for additional data file
Genes (120): CFD, COXFA4L3, SPARCL1, TPPP3, CDKN2A, GNG11, FGFBP2, ADH1B, SFTPA2, CAV1, RETN, RAMP2, PLPP2, SPP1, SPINK1, CLEC14A, LRRK2, MMP11, SCGB1A1, ALOX5AP, PLAC9, ACKR1, PALMD, C11orf96, GPC3, COL10A1, DNASE1L3, MCEMP1, TSPAN7, SLPI, NRN1, SFTPD, CTSG, THBS2, FXYD6, CAV2, A2M, ROBO4, VPREB3, MS4A7, FCN3, FXYD1, MDK, INMT, CPA3, PHLDA2, ESAM, CTHRC1, CRYAB, FABP4, AQP1, VSIG4, FMO2, CXCL2, PECAM1, MFAP4, CEACAM5, MSR1, JAM2, FOSB, RGCC, HEG1, NME1, LDB2, ECSCR, PHACTR1, FBLN5, PTPRB, C5AR1, LTBP4, CYBRD1, RBP4, C7, CXCL14, PDLIM2, SFTPC, EMCN, TCF21, TIMP3, CLDN5, FABP5, MS4A2, EPAS1, SFTPA1, MRC1, PPP1R14A, CRABP2, RGS13, CALCRL, FHL1, CD93, DERL3, GLIPR2, ACVRL1, COL1A1, ABCC3, SCGB3A1, KLF4, HBEGF, SLC39A8, VWF, TIE1, RAMP3, MARCO, OLR1, CYYR1, DOK2, CDH5, CD52, SCGB3A2, TPSB2, COL3A1, ALOX5, C4BPA, COMP, EMP2, TPSAB1, IL33, MMRN1, GPX3

Column: DataSheet_1.docx-6-ID
Caption: Cancer Genome Atlas (TCGA) database, including 491 patients with clinicopathologic and survival information ( **Table S1**)  Click here for additional data file
Genes (9): CAV2, ID1, TSPAN7, CTHRC1, SPP1, KLF4, COL1A1, SCGB3A1, C4BPA
